Paper: PMC9257081
Source: Rummagene, which extracts columns of genes from supplementary tables. Genes are given as human symbols even where the study used another organism, and not in the table's order.

Column: fimmu-13-892750.nxml--Gene_markers
Caption: was significantly correlated with the immunomarkers IRF5 and INOS of M1 macrophages in HCC (**Table 1**)  Correlation analysis between CFHR4 expression and biomarkers of immune cellsP valueCD8ACD8BCD3DCD3ECD2CD19CD79ACD86CD115 (CSF1R)CCL2CD68IL10INOS (NOS2)IRF5COX2 (PTGS2)CD163VSIG4MS4A4ACD66b (CEACAM8)CD11b (ITGAM)CCR7KIR2DL1KIR2DL3KIR2DL4KIR3DL1KIR3DL2KIR3DL3KIR2DS4HLA-DPB1HLA-DQB1HLA-DRAHLA-DPA1BDCA-1 (CD1C)BDCA-4 (NRP1)CD11c (ITGAX)T-bet (TBX21)STAT4STAT1IFN-γ (IFNG)TNF-α (TNF)GATA3STAT6STAT5AIL13BCL6IL21STAT3IL17AFOXP3CCR8STAT5BTGFβ (TGFB1)PD-1 (PDCD1)CTLA4LAG3TIM-3 (HAVCR2)GZMB
Genes (43): KIR2DL1 VSIG4 STAT5B KIR2DS4 MS4A4A CD79A CCR7 KIR2DL3 CD68 CD2 STAT5A STAT1 STAT3 CD8B FOXP3 HLA-DPA1 IRF5 CTLA4 KIR3DL2 IL17A IL10 CD3D CD8A GZMB IL13 LAG3 IL21 CD163 KIR3DL1 KIR3DL3 BCL6 HLA-DPB1 HLA-DRA CD3E KIR2DL4 STAT6 GATA3 CD86 CCR8 CD19 STAT4 HLA-DQB1 CCL2

Column: Table_5.xlsx-Supplementary_Table_4-node1; Table_5.xlsx-Supplementary_Table_4-node2
Caption: 0.70 and constructed a PPI network to further investigate the underlying mechanisms (Figure 3A; **Supplementary Table 5**)  PPI network of CFHR4  Click here for additional data file
Genes (604): KLK3 GAST LUZP2 UBE2C KRT15 KRT40 GJA3 ADH1C DIRAS1 PLCH2 SYT14 DKK1 EREG DLX5 CLDN19 INHA OCA2 SPTSSB PRAMEF14 HTR2B SYT13 KLK4 SLC7A10 CKMT1B GADL1 CEP55 LY6K CYP24A1 NELL1 LPO DRD1 CLPS IGDCC3 TNNT1 C4BPA DGKK HMX2 SLC14A2 SPAG6 TUBB3 DSG1 ZNF488 CYP19A1 F9 SACK1B DLX6 CFTR ARHGAP36 MEP1A LYPD6 KCNJ16 ZP2 NEFM WNT9B CDCA7 HCN4 ADAD1 GYS2 SPTA1 DLX2 DMRT1 KRTAP19-1 GIPR C19orf33 KY A4GNT ALDH3B2 EPCAM MUC1 NPHS2 SERPINB3 TTLL6 NRG3 MS4A10 ACTN2 AVPR1B TNFAIP6 IL17F RSPO2 INSL6 TTC36 MYADML2 CAGE1 TTYH1 DSCAML1 DNER SAA2-SAA4 NXPH2 SCN1A UCHL1 NAALADL1 CTXN2 FTHL17 TRIP13 POU2AF3 TDRD1 ATP12A AKAIN1 KRT19 AGR2 ALDH3A1 LCN15 PLAC1 PAGE4 ZNF280A SST TUBA3C SLC34A2 KCTD19 CIMAP3 MMP12 FABP6 PKP3 GRM5 HAMP RFX4 HOXA11 ARMC3 MCIDAS CDX2 COL2A1 ITGA3 CNTNAP5 PPP1R3A NPTX1 COL6A5 LIX1 BPIFB6 PRL CADPS TCEAL5 HOXD11 SNAP25 OR11A1 CHGA ANKFN1 SPINK4 MAGEA10 HBE1 GALNT5 NEURL3 CT55 TAT GAL3ST1 HPDL HGFAC EVPL ELOVL4 TDRD5 RGSL1 TMEM72 DQX1 ATP2C2 FUT9 GJB3 GRHL2 NPPB RBP2 MTUS2 LHX8 CLPSL1 KLK6 KRT80 NKX2-8 PANX3 SORCS3 LHFPL3 CT45A10 SPDEF MAGEA4 GAGE2A KCTD8 ACER1 GPRIN2 GAD2 BEST3 RNASE2 DUSP9 SGCZ KCNK9 MUC5AC GJB7 SIX2 NKX6-3 ACADL EPHA5 SOHLH2 HOXB13 DMRT2 HMGA2 ERVV-2 UPK3A RNF17 PCSK1N MYEF2 SAGE1 DEFB132 APCDD1 REG1A UTS2B ATP6V0A4 FRAS1 BMP10 CLIC3 TRIM17 RUNDC3A HOXC10 SPOCK3 IL11 PAGE2 SLC9A2 AMBN MCOLN3 EPN3 TMEM207 CPA6 CHRM2 CHST4 LHFPL5 GCNT3 FMO1 KISS1R HPR CDH9 BEX1 TKTL2 HTR3A PTHLH CLVS2 ADAM32 TG SPINT1 TFAP2A SYT8 DCAF12L1 KCNK2 VWDE SULT1B1 CLEC1B MMP10 AQP10 DPYSL5 CDH17 CYP3A4 ELOVL7 RND2 ZPLD1 ITPR3 UGT8 B3GALT5 DZIP1L ENTPD3 DPP10 CCDC160 PPP1R1B POU3F2 CDCP1 MT1X PLEKHG4B TKTL1 SPATA31D1 HOXB9 MELTF FGF5 SLC6A19 TRPC7 TCN1 GUCA2A ANXA10 FGF9 CTNNA3 SCGB1A1 SERPINB4 RCOR2 B3GALT2 TRIM71 KCNV1 XAGE2 SMR3B GAGE1 MT1B GLP1R MMP1 EVX1 NDST4 SPATA17 FKBP10 FCHO1 GABRA2 G6PD MCEMP1 PKM ALOX12B INPP5J DMRT3 BIRC7 SPEG TPTE HOXA7 IGFN1 CAPN6 CDH22 LAMC2 FRMD5 VTCN1 RPL10L SFTPA1 SCTR FOXN1 SSTR2 ESR1 HMX3 MAGEA11 CDH6 DCHS2 UNC5D SLC4A11 RIPPLY2 CEACAM6 PASD1 ASPNAT GPR50 VCX2 VEPH1 FA2H MAPK15 CTSV PIMREG KRTAP4-1 BRDT MSMB LYPD6B MPP2 P2RX2 CALHM3 SEZ6 CYP26B1 GLYATL2 SELE LYPD1 SPIB SPANXB1 CRISP2 KIF18B NR0B1 SLC1A7 AMTN HSPB3 KCNK10 SOX1 MBOAT4 SAA2 DEPDC1B CLEC4G CCKBR RAB25 DNTT SAA1 ADIPOQ ZIM2 FRRS1L CD7 PRSS16 HACD1 LRRN1 ITIH5 C9 C6orf141 KIRREL2 SLC6A15 ADCY8 INS-IGF2 FOXD1 PAX9 HAVCR1 GSTM1 ZNF280B MYO3A HSD11B1 CDH10 UPK1A PRSS22 CHGB WNT3A LHX3 SIX3 NTS TFF1 OVOL2 TECRL CRHBP DCAF12L2 SGPP2 PPP1R14C DLK1 RXFP4 TFF2 NLGN1 LBX1 WNT7B NKX2-5 SPHK1 USH1G IL20RA RFX6 HP ZG16B TFAP2B PNLIP SH3GL3 FXYD3 MYBL2 LIN28B CACNA1I CCNE1 FCN2 C6 CFHR3 PROM2 COL9A2 LAMA1 AFP SH2D5 VAX1 SLC30A8 DAND5 MATN3 CDH16 NSUN7 PAX3 IGSF1 ERVV-1 GP2 FGF19 LDOC1 CPA2 PTF1A EYA1 PLA2G2A CTSE PPFIA4 IGFBPL1 HTR1D CD164L2 FOLR1 PROM1 BICDL2 MTMR7 SP8 NBPF4 TUBAL3 ISL2 CA9 MTNR1B LHX1 CDK5R2 RAB36 UGT1A10 CST8 RPRM SNAP91 AQP6 ALX1 SLC9C1 EFNA5 SLC9A4 LYPD2 KRTAP20-4 ITGB4 EPHB3 DAPL1 KRT4 TRDN TPBG FXYD2 ALOXE3 PLEKHB1 NHLH2 PEG3 PNCK REEP2 PCLO WNK2 CWH43 CT45A1 MS4A15 FOXE1 ZNF385D PTK7 AP3B2 CELF4 SSTR3 ATOH1 KCNQ4 CLDN10 PAK5 TRPV6 ARID3A MLF1 KBTBD12 DDN MUC6 SFRP5 SPINT2 SUN3 NKX3-2 CYP1A1 KCNG3 FOXJ1 PAGE2B FDCSP OLIG3 KRTAP19-5 PRAME CT83 SALL4 PRAC2 RTL1 ENO2 CTNND2 ITGB8 ZMAT4 UCN3 CCDC74B TMPRSS7 CRHR1 PKIA REG1B TACR3 DMBX1 LAMP5 POU2AF2 ROBO2 FOXG1 ANGPTL7 PRSS21 MTNR1A GDF2 HUNK CYP1A2 HCAR1 PITX2 ACP3 TMEM100 DEFB126 SMR3A BIRC5 GPRC6A CNDP1 UCP1 INSL4 PAGE1 VCX3A HOXC13 FGF20 CDC20 EPHA6 CKMT1A ESRP1 AGR3 SYT16 TSPAN19 ENPP5 FAM47C SLITRK1 PKIB KHDC1L CXCL5 SLC6A14 CENPA CMA1 CFHR5 NPTX2 PCARE KCNH6 PRDM13 C3orf52 FGF8 RBPJL UGT3A2 COLEC10 NLRP2 KLC3 ST6GALNAC5 SLC12A1 RHOV TNNC1 DMBT1 PLA2G4D GPR119 IGF2BP3 TEDDM1 STAC2 RIMKLA TMPRSS13 TMEM151A BSND LRRIQ1 OR12D2 SAPCD2 HS3ST4 OTX1 MYH4 TEX15
